Paper: PMC4297577
Gene lists read by software from the paper's tables and supplementary files (Rummagene). Names were converted to human gene symbols, whatever the organism studied; row order is not kept.

Column: v1.xml-Table_2-Significant_P_0_05
Genes (8): CCL11, CCL7, CXCL10, IL13, IL2, IL4, IL5, IL6

Column: v1.xml-Table_2-Unnamed_2
Genes (6): CX3CL1, CXCL1, IL15, IL7, IL9, VEGFA
